Gene lists read by software from the paper's tables and supplementary files (Rummagene). Names were converted to human gene symbols, whatever the organism studied; row order is not kept.

Genes (55): ABCC1, ACACA, ADD1, ASAP1, ASH2L, AXL, CACNA2D1, CCDC66, CDK6, CTSB, CUL1, CUL5, DOCK1, DPYD, EIF4G3, FAM120A, GDA, HECW2, HIPK3, KCNH1, KHDC4, LARP4, METTL3, MTO1, MYLK, NRIP1, PALLD, PDE7B, POLD1, PRDM2, PRKCI, PSME4, PTK2, RNF121, SCMH1, SEC24A, SERPINB5, SHPRH, SLC30A7, SLC71A1, SMARCA5, SMYD4, SNRK, STIL, SYT15, SYT7, TATDN3, TC2N, TCF25, TTBK2, USP3, VAV2, ZKSCAN1, ZNF292, ZNF609
Column: 12859_2020_3748_MOESM2_ESM.xlsx-Sheet1-host_gene
Caption: functional annotations for circRNAs from the literature. We collected an independent test set of 6**2**  The biological process (BP)functions and case studies of circRNAs predicted by DeepciRGO

Paper: PMC7659092
